Paper: PMC9916861
Gene lists read by software from the paper's tables and supplementary files (Rummagene). Names were converted to human gene symbols, whatever the organism studied; row order is not kept.

Column: ijms-24-02530.nxml--Ion_Channel
Caption: that ion channels are important regulators of proliferation and cell cycle progression (Figure 1, **Table 2**)  Ion channel behaviors. This table summarizes cell behaviors of various ion channels: proliferation (clear), metastasis and invasion (yellow), metabolism (red), angiogenesis and tumor microenvironment (TME) (blue), apoptosis, or seizure-related behavior (green). BBB, blood–brain barrier. “↑” indicates increased, “↓” represents decreased, “ →” indicates, for example in G1 → S, cell cycle progression from G1 to S phase. GABR, Gamma-aminobutyric acid type A receptor subunits (multiple)KCNJ10KCNH2KCNJ11KCNMA1KCNN4KCNA1KCNA3KCNJ8CLIC1CLCN3LRRC8ATMEM16ATRPC1TRPC6TRPM2TRPM7TRPM8TRPML1TRPML2TRPV1TRPV2TRPV4ASIC1PIEZO1VDAC1VDAC2SLC4A3SLC4A4SLC5A5SLC8A2SLC8A3SLC9A1SLC9A3R1SLC9A5SLC9A9SLC12A2SLC12A5SLC15A2SLC24A3ATP1A1ATP2B2ABCC9AQP1AQP4SCN5AGLUNGLUAGABR
Genes (19): ANO1 AQP1 AQP4 ASIC1 CLIC1 IK KCNH1 KNG1 SLC12A2 SLC9A1 SLC9A5 TRPC1 TRPC6 TRPM2 TRPM5 TRPM7 TRPM8 TRPV1 TRPV2
